Paper: PMC5871587
Gene lists read by software from the paper's tables and supplementary files (Rummagene). Names were converted to human gene symbols, whatever the organism studied; row order is not kept.

Column: v1.xml-Table_1-Symbol
Genes (8): ADAMTS4, COL1A1, COL2A1, GAPDH, IL1B, MMP13, POSTN, TGFB1
